Source: Rummagene, which extracts columns of genes from supplementary tables. Genes are given as human symbols even where the study used another organism, and not in the table's order.

Genes (5): GAPDH IBSP PCSK5 RUNX2 SPP1
Column: mmr-23-02-11775.nxml--Gene
Caption: expression, the 2−ΔΔCq (25) method was employed. The sequences of primers are listed in **Table I**  Primer sequences for reverse transcription-quantitative PCRmiR-338-3pU6PCSK5OSXRUNX2OPNBSPGAPDH

Paper: PMC7751475
